Paper: PMC8356353
Gene lists read by software from the paper's tables and supplementary files (Rummagene). Names were converted to human gene symbols, whatever the organism studied; row order is not kept.

Column: CL2-17-e1139.nxml--
Caption: S1S2S3S4S5S6S7S8S9S10S11S12S13S14S15S16S17S18S19S20S21S22S23S24S25S26S27S28S29S30S31
Genes (18): FAU, PSMD1, RPS13, RPS15, RPS16, RPS17, RPS18, RPS19, RPS20, RPS21, RPS23, RPS24, RPS25, RPS26, RPS27, RPS28, RPS29, RPS5
